Source: Rummagene, which extracts columns of genes from supplementary tables. Genes are given as human symbols even where the study used another organism, and not in the table's order.

Genes (12): IL5, IL4, CCL5, IL13, IL18, CCL2, IL7, IL2, VEGFA, IL6, IL17A, IL10
Column: NRR-17-122.nxml--Protein
Caption: **Table 1**  Protein concentration of cytokines (pg/mL) in the rat serumG-SCFGM-CSFGRO/KCIFN-γIL-10IL-12p70IL-13IL-18IL-1αIL-1βIL-2IL-4IL-5IL-6IL-7IL-17AM-CSFMCP-1MIP-1αMIP-3αRANTESTNF-αVEGF

Paper: PMC8451576
